Paper: PMC7068464
Source: Rummagene, which extracts columns of genes from supplementary tables. Genes are given as human symbols even where the study used another organism, and not in the table's order.

Column: fphar-11-00165.nxml--Gene
Caption: Mix (Bimake, Houston, TX, United States). RNA was amplified using the primers indicated in **Table 1**  List of primers for qPCRHumanACTBACTA2KCNMA1COL1A1COL1A2CCL2RatActbActa2Kcnma1
Genes (6): ACTB ACTA2 COL1A2 KCNMA1 COL1A1 CCL2
